Paper: PMC12808915
Gene lists read by software from the paper's tables and supplementary files (Rummagene). Names were converted to human gene symbols, whatever the organism studied; row order is not kept.

Column: main.nxml-Table_1-Gene
Genes (19): HSF1, RIPK3, SOCS1, TRAF6, MDM4, MYC, CHEK1, MSH2, NDUFS2, OTUB1, AKT1, RNF8, TGFBI, FGFR2, RIGI, SLC7A11, CD274, PKM, U2AF2
